Paper: PMC11741621
Source: Rummagene, which extracts columns of genes from supplementary tables. Genes are given as human symbols even where the study used another organism, and not in the table's order.

Column: pcbi.1012632.s002.xlsx-fridman-Gene_Name
Genes (89): CD44, HTATIP2, FN1, E2F4, RAB31, IGFBP4, CDKN2A, CCN2, CXCL14, CDKN1C, COL3A1, VIM, F3, COL1A2, CRYAB, RAB5B, TNFAIP2, IGFBP3, SPARC, ESM1, IFI16, THBS1, IGFBP7, LDB2, MMP1, SMURF2, HPS5, TFAP2A, OPTN, TSPYL5, STAT1, NME2, ISG15, IGSF3, RGL2, CCNB1, SERPINE1, CCND1, NRG1, IFNG, IRF7, PEA15, HSPA2, TP53, SOD1, IRF5, CYP1B1, ID1, CDKN2D, ALDH1A3, RHOB, MAP1LC3B, AOPEP, CDC25B, CITED2, HBS1L, CCN4, SMPD1, GSN, CREG1, FILIP1L, IGFBP1, IGFBP5, LAMA1, SERPINB2, RAB13, EIF2S2, MARCKS, TNFAIP3, IGFBP2, CLTB, RAC1, EGR1, RABGGTA, ALDH1A1, S100A11, TGFB1I1, IGFBP6, CDKN2B, ING1, MDM2, CDKN1A, RRAS, MAP2K3, NDN, GUK1, BMI1, RBL2, TES

Column: pcbi.1012632.s002.xlsx-sasp2-Gene_Name
Genes (34): SERPINE1, MIF, MMP3, PLAUR, CCL2, EREG, FAS, IL32, TIMP2, TNFRSF10C, CLU, PLAU, AREG, CXCL8, CCL20, ICAM1, TNFRSF1A, TGFB1, MMP14, VEGFA, BTC, IGFBP2, IGFBP7, TNFRSF12A, TIMP1, CXCL1, MMP13, LMNA, MMP7, CXCL16, KITLG, TNFRSF10B, CTSB, CXCL17

Column: pcbi.1012632.s002.xlsx-senmayo-Gene_Name
Genes (125): DKK1, CXCR2, CXCL12, CCL26, CTNNB1, GMFG, PLAT, PECAM1, MMP9, IGFBP5, IGFBP1, TIMP2, SERPINB4, ITGA2, CCL5, IL1A, CXCL16, IL1B, IL13, CCL2, CSF2RB, BEX3, TNF, CCL20, SELPLG, KITLG, ACVR1B, HMGB1, CCL24, CXCL2, IGFBP6, IL15, CCL8, SERPINE1, CCL3L1, TNFRSF1B, SPX, IL6, MMP12, PGF, CCL1, ANGPT1, MMP2, EDN1, PLAUR, TNFRSF10C, MMP13, CD9, TUBGCP2, CD55, IL6ST, PTBP1, EREG, ANG, FAS, CXCL10, BMP2, ETS2, AXL, FGF1, C3, CCL7, TNFRSF11B, PTGER2, SEMA3F, NRG1, GEM, CXCL3, HGF, IGFBP4, PTGES, MMP3, WNT2, MIF, INHA, FGF2, SPP1, CTSB, PAPPA, LCP1, AREG, NAP1L4, JUN, MMP14, IGFBP3, VEGFA, TNFRSF1A, EGF, ANGPTL4, IL2, CXCL8, PIGF, IQGAP2, IGFBP7, MMP1, ICAM3, MMP10, FGF7, CCL13, CSF2, CCL16, SERPINE2, BMP6, CSF1, IL7, RPS6KA5, PLAU, GDF15, IL10, ESM1, IL18, WNT16, SCAMP4, VGF, IGFBP2, IGF1, ITPKA, CCL4, ICAM1, CST4, EGFR, CCL3, VEGFC, IL32, CXCL1

Column: pcbi.1012632.s002.xlsx-cellage-Gene_Name
Genes (277): PKM, RBP2, MAPK14, ID1, MATK, TRIM28, MYLK, SOD1, AURKA, MORC3, EPHA3, DHCR24, CSNK2A1, RB1, PPM1B, CTNNAL1, FOXO3, SIN3B, NINJ1, SREBF1, MAPKAPK5, HRAS, RAF1, BTG3, SENP1, TACC3, TOP1, SLC16A7, EWSR1, DHX9, DDB2, FOXM1, DEK, MAST1, MARCHF5, E2F1, KDM4A, MYC, STK32C, TGFB1I1, HJURP, NEK4, CDK2AP1, PLA2R1, CXCL8, DGCR8, HDAC4, NTN4, ITPK1, ETS1, NR2E1, TERF2, RPS6KA6, SMURF2, MCRS1, MAGOH, SRSF1, PIM1, AKR1B1, CDKN1B, PBRM1, HMGB1, PSMD14, PDCD10, RBX1, CDKN2AIP, TXNIP, STK40, ACLY, MAP4K1, KDM5B, DUSP3, CBX7, EZH2, TFAP4, PSMB5, KSR2, MAP2K6, MAP2K7, MMP9, IGFBP1, BRAF, LIMA1, EHF, IRF5, PPM1D, CAV1, BCL6, AXL, RUVBL2, CDK6, PMVK, FBXO31, CDKN1C, ZFP36, CEBPB, TNFSF15, NOX4, FOS, FASTK, PDZD2, TP53, SELENOH, ENDOG, CDKN2B, MAGOHB, IGFBP6, CDK4, MAP3K7, WWP1, POT1, MAP2K1, ITGB4, HEPACAM, SOX2, GATA4, MAPK12, TMSB4X, HSPA5, CHEK1, IRF7, ALOX15B, SOX5, BLVRA, CBX8, KCNJ12, PAK4, HDAC1, RAD21, FXR1, POU5F1, ZMAT3, P3H1, SMARCA4, SIRT6, PIAS4, PRMT6, GRK6, NUAK1, UBTD1, PEX19, IGFBP3, CSNK1A1, ASF1A, SENP2, ERRFI1, SGK1, DLX2, PTTG1, IFNG, NFE2L2, PCGF2, CIP2A, PNPT1, ITPKB, SP1, SMG1, PRKCD, CAVIN1, GLB1, ETS2, RUNX1, PROX1, ITSN2, PRKCH, MAGEA2, ADCK5, TPR, TXN, MXD4, SIK1, GAPDH, HIVEP1, VENTX, BRD7, ATM, SERPINE1, SMARCB1, ZNF148, MAP3K6, MDH1, CDKN1A, G6PD, IL1A, TLR3, BHLHE40, CDK18, SORBS2, IGFBP5, XAF1, SUPT5H, BMI1, AKT1, GKN1, ABI3, LATS1, PDIK1L, ATF7IP, CDKN2A, TFDP1, CCN1, PIK3C2A, HK3, PML, HSPB2, MOB3A, AGT, TERT, LIMK1, VEGFA, TRPM8, NEK6, LEO1, AAK1, WRN, CENPA, CDK1, NANOG, SYK, NOTCH3, MAP2K3, SIX1, MCL1, DPY30, BRCA1, SLC13A3, CPEB1, NADK, MVK, ING2, WT1, MAD2L1, MECP2, CKB, WNT16, PEBP1, OTX2, AR, SRC, USP1, WNT2, YAP1, SOCS1, PDPK1, SENP7, PRPF19, RNASEL, NDRG1, PATZ1, STAT5B, DUSP16, ARPC1B, NEK1, BAG3, ID4, IRF3, SFN, KL, BLK, SIRT1, PIK3R5, RSL1D1, CXCL1, ASPH, SPOP, YPEL3, SNAI1, CCND1, TNFSF13, TYK2, TBX2, MAP2K2, ING1, SPIN1, LGALS3, GNG11, TP63

Column: pcbi.1012632.s002.xlsx-union-Gene_Name
Genes (458): MMP14, F3, FOS, ICAM3, SIX1, RGL2, IL2, MAGOHB, TNFRSF11B, CXCL8, MAP1LC3B, MMP7, TERT, IGFBP7, SFN, TRPM8, ENDOG, WRN, C3, IGFBP3, SOX5, SUPT5H, IL10, IGFBP4, DUSP16, SIRT1, IL6, CCL13, PCGF2, NEK1, AREG, PIGF, VENTX, HK3, ATM, SELPLG, CDKN1C, CYP1B1, HRAS, UBTD1, ITSN2, FBXO31, PSMD14, RBX1, CITED2, GAPDH, CCN1, BEX3, SELENOH, THBS1, PLAT, MAGEA2, TXNIP, GUK1, PRPF19, TFDP1, BHLHE40, DGCR8, FGF1, VEGFC, MAP2K7, NINJ1, CBX8, RAB5B, ADCK5, GEM, RUNX1, CCL24, MMP13, GSN, TMSB4X, SERPINE2, ITPKA, CLTB, WT1, SIRT6, PTGER2, MAGOH, IFI16, ITGB4, DPY30, CDK4, CDKN2A, NRG1, SMG1, CCN4, SMARCB1, MAP4K1, TES, TP63, HMGB1, HSPA2, HIVEP1, PEX19, TNFRSF12A, MYC, CDKN2AIP, EDN1, CXCL3, MVK, CCL3L1, MATK, CDK2AP1, CSNK1A1, PMVK, TNFSF13, TNFRSF1B, VEGFA, PIM1, AGT, LIMA1, IGSF3, PAK4, FGF7, LATS1, AKR1B1, IGFBP1, CSF1, PGF, TYK2, CTNNAL1, EZH2, PDCD10, CCNB1, HSPA5, PTBP1, SMURF2, CXCR2, PDZD2, SNAI1, PEA15, STK40, MDH1, PIK3C2A, ITGA2, CLU, HDAC1, NTN4, GMFG, SP1, PDPK1, BRD7, MAPK12, BRCA1, MMP10, PEBP1, NDRG1, PRKCD, RAD21, TP53, E2F4, PROX1, IL1A, G6PD, MAPKAPK5, HDAC4, RAC1, DKK1, SRC, TACC3, SIK1, COL3A1, TIMP1, EHF, IL15, CCL5, SOCS1, TUBGCP2, KDM4A, IRF3, CCL7, PIAS4, PLA2R1, ABI3, YPEL3, EGF, YAP1, CCL26, IGFBP5, ATF7IP, MAP3K7, CXCL10, AOPEP, ITPK1, MAPK14, CDK18, MAD2L1, SMPD1, PTTG1, SERPINB2, CCL4, HJURP, SCAMP4, IL13, CCN2, SERPINB4, RABGGTA, IGF1, ZNF148, KCNJ12, DDB2, CDK1, TFAP4, ANG, ICAM1, SPIN1, SIN3B, FILIP1L, CTNNB1, PSMB5, ING2, LCP1, TPR, IRF7, RBP2, CCL2, PLAU, GDF15, TNFRSF10B, NAP1L4, RAB31, TOP1, RAF1, STAT5B, CIP2A, PPM1D, WNT16, MARCHF5, CRYAB, CCL1, CDKN1B, CAV1, NADK, AURKA, MAP2K6, BMP6, VIM, PBRM1, ZFP36, POT1, ID4, CXCL1, ETS2, TGFB1, CTSB, AAK1, MAP3K6, FXR1, BMP2, SEMA3F, S100A11, CCND1, FOXM1, DLX2, BMI1, MIF, ISG15, CDKN1A, SYK, IFNG, NR2E1, TSPYL5, FAS, MMP12, TNFSF15, ARPC1B, IL7, KL, KITLG, EGFR, POU5F1, CD44, FN1, CDKN2D, IGFBP2, RNASEL, TNF, FASTK, CCL3, MXD4, INHA, CD9, TNFRSF10C, BLVRA, P3H1, AR, EWSR1, EPHA3, CEBPB, AKT1, WWP1, MCRS1, NME2, TERF2, CAVIN1, NFE2L2, LGALS3, HPS5, LDB2, HBS1L, SOD1, ASF1A, SENP1, TFAP2A, ZMAT3, RBL2, PIK3R5, EIF2S2, IL1B, SLC13A3, TLR3, GATA4, MYLK, COL1A2, ACVR1B, CENPA, BLK, RB1, CCL16, GKN1, IQGAP2, DEK, ACLY, LIMK1, MMP3, ESM1, NEK4, PECAM1, LEO1, CST4, PRKCH, OPTN, SPOP, SMARCA4, SPX, CDC25B, DHCR24, LMNA, IL6ST, FOXO3, SENP7, ERRFI1, BCL6, PML, XAF1, RPS6KA6, SLC16A7, NEK6, MMP9, CHEK1, PDIK1L, SRSF1, WNT2, ID1, SPARC, TBX2, CCL8, IL18, TNFRSF1A, ANGPTL4, RSL1D1, DHX9, GRK6, ASPH, BRAF, NOX4, PATZ1, SOX2, VGF, TXN, KDM5B, BTC, CPEB1, PAPPA, GNG11, TGFB1I1, CDK6, CXCL12, PLAUR, PKM, TNFAIP2, CDKN2B, PRMT6, MMP2, SREBF1, RUVBL2, EGR1, FGF2, ETS1, TIMP2, MOB3A, ANGPT1, E2F1, LAMA1, EREG, RRAS, MECP2, CXCL14, BAG3, CD55, ING1, PNPT1, ALOX15B, CSF2, IL32, MDM2, NUAK1, NOTCH3, CXCL16, JUN, NANOG, MMP1, STK32C, MAP2K2, HSPB2, CKB, KSR2, SERPINE1, HEPACAM, STAT1, RHOB, SPP1, ALDH1A3, CREG1, MAP2K1, ITPKB, CXCL17, OTX2, HGF, MAST1, PTGES, PPM1B, MORC3, SGK1, CXCL2, CSF2RB, MAP2K3, IRF5, SORBS2, CBX7, USP1, DUSP3, TNFAIP3, RAB13, AXL, ALDH1A1, IGFBP6, MARCKS, BTG3, MCL1, RPS6KA5, GLB1, NDN, SENP2, TRIM28, HTATIP2, CSNK2A1, CCL20

Column: pcbi.1012632.s004.xlsx-Basal_resting-Unnamed_0
Genes (167): B3GNT7, TMEM50B, STIM2, TPPP3, FGF7, CAPS, NIPA1, FAM162A, AGAP6, CD69, TM9SF2, CCNO, CNOT11, SRSF11, THOC3, GOLM1, RAMP1, TIPE3, PTP4A1, RPL36AL, RPLP1, KLHL2, TBC1D1, DUSP1, PFKM, GLIPR2, KRT23, PPFIA4, UBE2S, RDH10, LTB, TASOR2, SIRT7, HES6, RBAK-RBAKDN, SYNGR1, KYAT3, FARSA, SHISA2, TSPAN8, HAGHL, RBBP6, CFAP263, MRPL10, CRIP1, FXYD1, FOS, ILF2, HIBADH, EGR2, CDC42EP2, CIBAR1, FGFBP1, SRRD, AGFG2, TYROBP, IFI6, KARS1, ANXA1, COL21A1, EPPK1, NECTIN4, JUND, EPS8L1, CCT7, PSMB5, CACNB2, EIF6, FAHD2A, PTTG1, IER2, VSTM2L, KDF1, RANBP9, ZNF572, UBE2V1, SERGEF, PKD2, IGFBP2, MGP, CAPN10, ARMCX6, ZNF14, SELENBP1, MICU3, TFRC, LRRN4CL, SAT1, MTERF3, KBTBD4, RAPGEFL1, NAPA, IFI27, ANKS1A, INKA1, CARS1, EGFL7, TCERG1, NSUN7, STRN3, CEACAM6, NDUFV2, TK1, ANKH, ARMC2, ZNF112, MRPL36, MOCS3, PMAIP1, ZNF625, TJP3, CKS2, IFT57, PLAC8, ISCU, PTOV1, TGFBR1, CRIP2, THTPA, COG8, IL1RN, DNAJB1, SLC13A3, SIGLEC10, HCAR3, DENND5A, ATP1B1, TJP1, KSR1, NRP2, NANP, PIM2, SNAI2, GADD45A, TFIP11, GIPC1, APOC1, CCN1, PLXNB1, EEF2KMT, NCOA7, HEBP1, SLPI, CDS1, ZNF554, SPATA17, TFEC, JUNB, SOCS3, TRIM22, RHOB, RPL34, IVNS1ABP, SMPD2, TAF6, USF2, HNF4A, TPGS1, PLD3, NFKBIZ, TSPAN1, XBP1, KLF10, MYC, UBE2T, RPL22, CETN2

Column: pcbi.1012632.s004.xlsx-Basal-Unnamed_0
Genes (34): SERPINB9, TMEM106C, RHNO1, ZNF653, TBC1D10C, PHLDA2, SDC4, PMAIP1, UTP25, BASP1, TPPP3, ANKS1A, FAHD2A, KDF1, ZNF416, THOC3, TTLL11, SIGLEC10, FGF7, COPRS, INKA1, MCEE, ZNF554, C15orf61, CARS1, CDC42SE2, THAP1, NRP2, DCAF11, CIMAP1B, IGFBP2, RHOB, ZNF112, ILF2

Column: pcbi.1012632.s004.xlsx-Suprabasal-Unnamed_0
Genes (187): KATNAL1, CCPG1, ZFP64, GRTP1, HDIP1, INKA1, RASD1, AREG, THAP1, CPE, TESC, PLSCR4, CLDN4, ZC3HC1, RP1, ATP5MC2, ZNF416, TRAP1, STOML3, DAPL1, ATXN10, MED4, DPYD, RHOB, WFS1, PAPOLA, ITGA6, PTPRS, MRGBP, DLD, PHTF1, DDT, NBEAL2, SSX2IP, IFT57, BAG6, IMMP1L, PARS2, OLA1, RPL31, PIN4, CSTA, HDDC2, LRATD1, KGD4, FH, RAMP1, PRMT1, CIMAP1B, RPS15, EFHC1, PPP1R15A, CCDC71, RPL34, MGST2, HMGB2, RPL7, CXCL2, SEC14L3, GPRC5A, RPL35, ARHGAP31, MRPL22, CCL2, CCDC80, CACNG8, ZNF14, SYT17, WASHC3, DYNLL1, SLC4A11, RPL26, GADD45A, SPNS1, DHX35, TSC22D4, ID3, CIART, NAPEPLD, COL7A1, GSTM4, NR4A1, TRIM13, IKZF3, NAPA, CARS1, HAGHL, RPL3, RPL23A, THOC3, NDUFV2, DHRS4L2, SNRPD2, UQCRH, RPS13, RPS19, BCAS4, NDUFC1, LDLR, METTL13, TFAP4, PFDN5, NOA1, POU2AF3, MAGEE1, DNAH1, ECHDC1, CTTNBP2, RMND1, TPM4, RABEPK, ECH1, LTA4H, POGLUT1, LPIN2, FBXW7, HDX, ADGRE5, TRIM60, MTHFD1, PTHLH, SFXN3, CD74, LRRN4CL, EIF3D, RAD1, PYGB, CNIH1, NUP93, MOCS3, RPUSD2, CAPN10, YPEL5, ORC6, ANKMY1, RPS14, COPRS, ZNRD2, KCNA7, INPP5E, B9D2, FOS, STX2, CABYR, PIM2, FAM162A, FGF7, KPNA3, NFIL3, ADAMTSL3, CTSZ, DNAJA1, PRKCD, EEF2KMT, PRCC, IFI44L, RABL6, PARK7, RPL21, LGALS1, B3GNT7, CPSF3, RPL22, EGFL7, SLC39A2, PMAIP1, FYB1, RPS25, EZR, MCEE, CCDC90B, COMT, PQBP1, FAHD2A, RPL36AL, PHLDA2, VIM, CAV1, SLC29A1, SLC30A2, GADD45B, SART1, PSMB5, ACO2, EGR1, EIF3I, CSTF1

Column: pcbi.1012632.s004.xlsx-EC_venous_systemic-Unnamed_0
Genes (223): BAG3, PTTG1, FAS, SFN, ABI3, CDKN2AIP, DKK1, PLAU, PRKCH, CSNK1A1, TFDP1, SPP1, TNFAIP2, SPX, TYK2, CXCL2, FXR1, POU5F1, SMARCB1, SELPLG, AURKA, CXCL12, CDK18, HPS5, ID4, TNFAIP3, MAP2K2, CXCL8, CLU, FN1, IGFBP3, BTG3, CDKN2A, SPARC, TIMP2, NINJ1, IGFBP1, RAB31, PPM1D, LIMK1, EWSR1, SOD1, CTNNB1, CSNK2A1, FASTK, MAP2K3, TNFRSF10B, SERPINE1, FOXM1, SERPINB4, CDK2AP1, CCNB1, HSPA2, SMARCA4, MMP1, PGF, PEA15, PTBP1, CCL8, TGFB1I1, BLK, SRSF1, DHX9, COL3A1, PSMB5, TBX2, CEBPB, PIM1, ICAM3, CSF2, LAMA1, TXN, TNFRSF1A, F3, RPS6KA6, CREG1, HSPA5, CCL3, PCGF2, AKR1B1, SMURF2, IL32, HDAC1, MAST1, THBS1, CLTB, ICAM1, EIF2S2, CRYAB, CDK4, NFE2L2, IFNG, TNFRSF12A, DUSP3, CCND1, TRPM8, SCAMP4, MCL1, IGF1, TMSB4X, TOP1, ITGB4, BHLHE40, MMP9, MIF, SERPINE2, S100A11, KITLG, CSF2RB, PAK4, CTSB, GRK6, BMI1, PEX19, RUVBL2, VGF, ENDOG, PTGER2, BLVRA, PKM, IL6ST, CDKN1A, SORBS2, ANGPTL4, SENP1, RABGGTA, NAP1L4, STAT5B, MMP2, CXCL16, ETS2, WNT2, CCN4, NOX4, ESM1, CXCL10, PLAUR, ERRFI1, ASPH, EZH2, ETS1, TNF, PRPF19, ITSN2, ING1, SNAI1, SRC, DHCR24, EREG, TGFB1, MAD2L1, TIMP1, SREBF1, SGK1, LIMA1, MYC, MMP14, CCL20, HK3, SELENOH, STK40, NANOG, TRIM28, IGSF3, BRAF, CCL26, CXCL3, GDF15, MMP13, MMP7, PDZD2, TNFSF15, CCL13, MYLK, DUSP16, CDK6, IQGAP2, PLAT, NDRG1, CCL4, CXCL14, HSPB2, LDB2, BMP2, PNPT1, IL6, MAP2K6, BEX3, CCL3L1, SOX5, IRF5, FOXO3, CCL16, TNFSF13, PSMD14, NME2, IGFBP2, RAC1, RHOB, AR, NUAK1, EGR1, RGL2, MXD4, CENPA, POT1, NEK6, E2F4, CCL2, FGF1, CITED2, CXCL1, MAP2K1, IRF7, AREG, GEM, CD44, SOCS1, MOB3A, ANG, HGF, HRAS, ALDH1A1

Column: pcbi.1012632.s004.xlsx-Club_non-nasal-Unnamed_0
Genes (18): ALOX15B, GKN1, SENP2, ADCK5, MAPKAPK5, CBX7, NOTCH3, BMI1, LGALS3, MAP4K1, FOS, NUAK1, CEBPB, RAD21, PRKCH, MORC3, AKR1B1, NEK1

Column: pcbi.1012632.s004.xlsx-Club-Unnamed_0
Genes (17): RAD21, FOS, NUAK1, CBX7, BMI1, ALOX15B, GKN1, MAP2K2, NEK1, MAPKAPK5, AKR1B1, MORC3, MAD2L1, HJURP, ADCK5, AXL, MAP4K1

Column: pcbi.1012632.s004.xlsx-Lymphatic_EC_mature-Unnamed_0
Genes (9): CXCL2, SEMA3F, CCL20, CXCR2, AREG, SERPINE1, PTGES, FGF2, TNF

Column: pcbi.1012632.s004.xlsx-Lymphatic_EC-Unnamed_0
Genes (7): FGF2, ICAM1, CXCL2, SERPINE1, AREG, TNF, CXCR2

Column: pcbi.1012632.s004.xlsx-EC_general_capillary-Unnamed_0
Genes (173): EREG, IGSF3, AKT1, NRG1, PKM, LCP1, CCL3L1, TXN, IGFBP7, IL1A, VEGFA, RUVBL2, MAP2K3, CDKN1A, CAVIN1, DKK1, ID4, PTTG1, PLAU, PTGER2, EGFR, WNT2, NME2, CXCL17, RSL1D1, MYC, PROX1, ITPKA, DEK, LMNA, MAP4K1, MORC3, IL10, ING1, UBTD1, BHLHE40, TNFRSF12A, TNFRSF11B, RPS6KA6, AAK1, AOPEP, SPP1, TFDP1, PSMD14, FILIP1L, BCL6, FOXO3, SIN3B, CXCL1, CXCL12, MYLK, HSPB2, FGF7, NDN, F3, CXCL3, BMI1, IGFBP2, FOXM1, MAP1LC3B, TIMP2, MMP2, SELENOH, POU5F1, STK40, BLVRA, TP53, CENPA, CCL1, IRF7, CCL26, ICAM1, SMARCB1, SIRT6, SRC, NANOG, GLB1, PIAS4, VEGFC, RAD21, IQGAP2, PEBP1, ESM1, MMP7, MAP2K2, KITLG, TERF2, CAV1, E2F1, CSF1, CXCL8, E2F4, HDAC1, MAP3K6, EHF, RRAS, MMP9, MDM2, CSF2RB, CD44, IGFBP3, NOX4, MMP1, RBX1, BRCA1, TNFRSF10B, ING2, BLK, ALDH1A3, NUAK1, CLU, CTNNAL1, CCL8, HSPA2, CDK18, BAG3, LGALS3, PIK3C2A, TIMP1, CDKN2AIP, CSF2, CCL16, DUSP3, IFNG, TNFRSF1A, ITGA2, BMP6, SELPLG, FGF2, EDN1, NEK4, IRF5, TOP1, TNFAIP2, CYP1B1, CCN2, HGF, VGF, PGF, CDK2AP1, HK3, MMP14, CDKN2D, GDF15, COL1A2, CD9, CTNNB1, TFAP4, AR, DHX9, MAP2K1, G6PD, PBRM1, AXL, IL7, IGFBP1, CXCL2, HJURP, LEO1, AURKA, RAB5B, CCND1, MCL1, PSMB5, PEA15, ACVR1B, GNG11, PMVK, PIK3R5, AREG, CREG1, MMP10, LAMA1

Column: pcbi.1012632.s004.xlsx-Fibroblast_lineage-Unnamed_0
Genes (17): AREG, MMP3, CCL2, TNFRSF1A, VEGFA, MMP13, TNFRSF10B, FAS, CCL20, PLAU, EREG, PLAUR, IGFBP2, TNFRSF12A, CXCL16, SERPINE1, KITLG

Column: pcbi.1012632.s005.xlsx-Smooth_muscle-Unnamed_0
Genes (135): CCL3L1, MMP10, PNPT1, SRC, MORC3, MAPK12, RAB31, CDKN1C, MMP9, IL1A, ITPKB, PSMB5, IL7, NEK1, CDK2AP1, GDF15, CCL13, ALDH1A3, GEM, POT1, DKK1, CXCL2, STK40, PEX19, CCL24, IRF7, CCL5, WT1, GRK6, TFDP1, TES, NDRG1, GNG11, CHEK1, EREG, CDKN1A, MYC, PIK3R5, LCP1, SPX, CXCL10, USP1, IGSF3, CYP1B1, CSF2RB, MCL1, GMFG, ACVR1B, ICAM1, POU5F1, AURKA, TGFB1I1, SIK1, CCL7, CCL3, KCNJ12, PPM1B, FOXM1, SMARCA4, SLC13A3, TACC3, TNF, IL18, NOX4, PPM1D, CCNB1, IL6, FOXO3, EZH2, WNT2, SIN3B, BMP2, CTSB, EHF, ETS1, BHLHE40, STAT5B, IL15, PAPPA, SNAI1, CCL4, PLAU, SPIN1, SENP7, HSPA2, SMPD1, CD55, BAG3, TNFRSF10C, CDKN2D, TNFAIP2, LAMA1, NFE2L2, PLAUR, HK3, CD9, PTGER2, SERPINE2, FGF2, SYK, NTN4, ABI3, CCL26, CCN4, CXCL17, CDKN2A, IQGAP2, VEGFC, BRCA1, COL3A1, MMP2, NEK6, SP1, CXCL8, NRG1, G6PD, HRAS, ITPKA, SOCS1, CPEB1, CITED2, PDCD10, TNFRSF1B, CAVIN1, TNFRSF10B, PDZD2, SEMA3F, MAP2K2, SERPINB2, ADCK5, TNFSF13, MMP1, CLTB, ING1, IFNG

Column: pcbi.1012632.s005.xlsx-EC_venous_systemic-Unnamed_0
Genes (102): NEK1, SPIN1, HIVEP1, ITGB4, IGF1, F3, CDK1, MAP1LC3B, PRMT6, CDK2AP1, HSPA2, MATK, MAP2K1, FOXM1, TXN, IGFBP7, DKK1, CCL16, HPS5, IL10, SMURF2, CHEK1, NANOG, CKB, VEGFA, PLA2R1, PECAM1, E2F1, TNFRSF10B, PTTG1, RGL2, IRF5, IGFBP5, MVK, NFE2L2, TNFRSF12A, WNT16, CXCR2, TNFSF13, TIMP2, BTC, CCN2, LCP1, PIK3R5, ICAM3, ANGPT1, EREG, MMP7, IFNG, NAP1L4, CD44, NEK6, DLX2, THBS1, WT1, ALDH1A3, IQGAP2, TMSB4X, NDRG1, IGSF3, FN1, NRG1, GDF15, TNF, MMP12, XAF1, HSPB2, NADK, CDKN2A, HSPA5, PAPPA, DUSP3, YAP1, FGF1, AOPEP, ITGA2, CCL24, CENPA, PCGF2, MAPKAPK5, PRKCD, MAST1, CREG1, ASPH, SLC13A3, LAMA1, ID4, HRAS, CDC25B, KDM5B, CSF2RB, ETS2, IFI16, TFAP2A, CDKN2D, CCL8, CAVIN1, MMP13, HBS1L, IGFBP6, SREBF1, CCL26

Column: pcbi.1012632.s005.xlsx-CD4_T_cells-Unnamed_0
Genes (36): LMNA, PLAT, MARCKS, DPY30, NFE2L2, MAP2K2, EZH2, CPEB1, CHEK1, PLAUR, MCL1, SGK1, SMURF2, MVK, IL1B, CCL24, ANGPT1, TNFAIP3, SMARCB1, AXL, THBS1, RAC1, RAB13, EREG, NME2, TYK2, CXCL16, CXCL2, TOP1, MECP2, CDK1, TBX2, TRIM28, GNG11, MAPK14, ETS2

Column: pcbi.1012632.s005.xlsx-EC_arterial-Unnamed_0
Genes (32): SERPINE1, RAB31, TNFAIP3, HSPA2, THBS1, TFAP2A, MAP1LC3B, OPTN, SOD1, MDM2, IGSF3, COL3A1, AOPEP, CCN4, CYP1B1, PEA15, ALDH1A1, CLTB, LAMA1, SERPINB2, ING1, MAP2K3, CITED2, IGFBP2, CD44, ALDH1A3, CDC25B, NRG1, NDN, RAC1, CDKN2D, RRAS

Column: pcbi.1012632.s005.xlsx-Mast_cells-Unnamed_0
Genes (29): EWSR1, SREBF1, TGFB1, TERF2, MAP3K7, CLTB, IRF7, MAPKAPK5, KITLG, MMP14, NOTCH3, RRAS, NINJ1, DEK, MVK, CDKN2D, EREG, CDK4, MAP1LC3B, LIMA1, TACC3, CCND1, BTG3, TP63, CDKN2A, SPP1, BRD7, TLR3, IRF3

Column: pcbi.1012632.s005.xlsx-Secretory-Unnamed_0
Genes (121): ATF7IP, NEK1, SMG1, CCND1, SOX5, PBRM1, WRN, ZMAT3, NFE2L2, MAPKAPK5, TGFB1I1, MAGOH, DDB2, PLA2R1, TERT, TP63, TPR, CSNK1A1, SMARCB1, PDPK1, IRF5, LIMK1, RSL1D1, SPIN1, NDRG1, POU5F1, IGFBP3, HJURP, SLC16A7, CSNK2A1, KDM5B, PIK3C2A, CEBPB, PEX19, NADK, CBX7, NOTCH3, KSR2, CDK2AP1, BTG3, CDKN2A, SOX2, LIMA1, NUAK1, HRAS, SENP7, TACC3, RUNX1, FOXO3, NANOG, MAP2K6, MCL1, DEK, MAPK14, CDKN1C, XAF1, IGFBP5, CENPA, CDKN1B, ATM, ZNF148, SMARCA4, TFDP1, CTNNAL1, UBTD1, YPEL3, SGK1, ITSN2, BLK, EHF, VENTX, TLR3, IL1A, WWP1, ING2, SIRT1, ITGB4, ALOX15B, PPM1D, BCL6, SREBF1, MECP2, MAPK12, WNT2, CDK6, AGT, MYC, PROX1, AKT1, PSMD14, FXR1, SRSF1, TBX2, SPOP, AAK1, CBX8, RBP2, MAD2L1, CAV1, RNASEL, MXD4, TRIM28, DGCR8, DLX2, BRCA1, EZH2, BLVRA, TERF2, PIAS4, PDZD2, IRF3, CDKN1A, SUPT5H, ITPK1, RAF1, TNFSF13, SIX1, ING1, GLB1, MAP2K7, BMI1

Column: pcbi.1012632.s005.xlsx-Interstitial_Mφ_perivascular-Unnamed_0
Genes (122): TMSB4X, CTNNB1, RAF1, ING1, CKB, FGF7, EHF, PLAUR, FOXM1, SOD1, IQGAP2, NTN4, ANGPTL4, NOX4, CXCR2, TES, CCL20, MECP2, RPS6KA6, IGSF3, GLB1, NINJ1, IL2, HK3, CCL24, IGFBP5, IL1A, FOXO3, F3, BHLHE40, MYC, BEX3, HMGB1, TNFRSF1A, SNAI1, CXCL16, DPY30, MARCKS, GDF15, BLVRA, KL, SPIN1, EDN1, MAGOHB, SELPLG, SPARC, PCGF2, ERRFI1, MORC3, AOPEP, BMP2, FN1, WWP1, ITGA2, PNPT1, NUAK1, CXCL14, MMP12, PGF, ICAM1, ALOX15B, GMFG, PLAT, EGFR, CSF1, CDC25B, IFI16, EREG, NFE2L2, MAP2K2, FILIP1L, BTG3, MAP2K3, SMG1, MIF, CBX7, VIM, CTNNAL1, MVK, NOTCH3, PIK3R5, SMURF2, IGFBP4, VEGFA, IGFBP2, TNFSF15, HGF, GEM, RUNX1, RBL2, ETS2, SRC, IL6, MAD2L1, MDH1, VGF, CD55, TNFRSF10B, SGK1, BCL6, RAB5B, MMP10, DKK1, MAP2K1, CCL13, BTC, RBX1, FGF2, CREG1, MYLK, PEBP1, PDZD2, MAPK12, BMP6, CXCL12, NAP1L4, MATK, FXR1, NEK4, CAVIN1, FBXO31, CDK6

Column: pcbi.1012632.s005.xlsx-CD8_T_cells-Unnamed_0
Genes (21): CDK2AP1, NFE2L2, SGK1, MYC, P3H1, ERRFI1, PDIK1L, CBX8, MAP3K7, NDRG1, PAK4, VEGFA, YPEL3, GRK6, MAPK14, SMG1, PIK3C2A, TOP1, BHLHE40, MAP2K1, BCL6

Column: pcbi.1012632.s005.xlsx-EC_venous-Unnamed_0
Genes (125): ISG20L2, AKR1B1, HLA-C, TBC1D20, CHMP6, B3GALT4, TSC22D2, CNPY4, PANK2, PPP4R3A, ANKH, IGFBP2, CEP41, CRK, TAF1D, SNAPC3, SRPK2, B4GAT1, ZBTB11, YME1L1, MYBBP1A, QTRT2, ANKRD42, FLCN, UBQLN4, STARD3, FEN1, PSMB10, UCK2, RPS4Y1, B2M, ALDH5A1, ZNF773, NUMB, ATF4, TSLIG2, ETV3, MOV10, ZRSR2, GTF2E1, GALK1, PRR14L, PIGO, URB1, GSTO2, FIBCD1, PCF11, RFTN1, EPHX1, ACKR2, ZBED8, ACVR1B, COP1, STK32B, WDR33, SAMD1, EPB41L1, ZNF133, VAMP3, MRPS18A, PNMT, SDE2, STX18, ZNF543, HSPA9, IER5, MAPKAP1, BRD2, LRP10, RGP1, CEP44, RHOJ, KPNA4, ZNF787, ZUP1, SUMO3, CLK1, SCAMP2, SAFB2, THSD4, SLC20A1, THUMPD2, KIF3B, STX2, ANKRD17, PUM1, SAMD8, INTS7, BACE1, EEF1AKMT1, MTF2, NFKBIZ, MRPS2, CCNL1, ARFIP2, CCDC57, SETD9, SAV1, LMNB1, PNPLA8, RABEP2, ZMYM5, SACS, UBQLN1, RINL, LINS1, RNF169, ABI2, AP5B1, TIMP4, SPAST, FOSB, DYNLL2, RTP4, OAT, ERCC4, SLC38A2, CASTOR1, BAHD1, STAG1, BCL2L13, RBBP6, PPAT, SLC5A6, ETV6

Column: pcbi.1012632.s006.xlsx-Basal_resting-Lead_genes
Genes (5): CRIP1, ANXA1, DUSP1, PMAIP1, DNAJB1
